Paper: PMC5126563
Source: Rummagene, which extracts columns of genes from supplementary tables. Genes are given as human symbols even where the study used another organism, and not in the table's order.

Column: srep37988.nxml--Gene_assignment
Caption: most significant variation in exon usage during the activation time course is given in **Table 3**  Uniquely annotated genes showing the most significant evidence of differential splicing at a 5% FDRPLCH2SEPT9CCL17ABTB2SCARF1SEMA4CC4orf32PPP1R14ATRIP10PTGIRSPC24EIF4ENIF1ARHGEF39APBA2RFX1SESN2CASC5STC2PPFIA3RNF182ADAMTS19ZNF483GUCY1B2LRRC9CDT1—HHLA2DLGAP5KIF2CPOLR3AE2F1CDK1
Genes (14): MARCHF1 CCL22 CCL17 KIF14 IL17RB H1-2 NFIL3 DEPDC1 MCM10 NUF2 HMMR TRAF1 PRC1 NDC80

Column: srep37988.nxml--Cluster
Genes (8): C6 DIO2 DIO3 C3 C4A C5 PLEKHM1 C2

Column: srep37988.nxml--Gene_Assignment
Genes (30): SEPTIN9 POLR3A PPFIA3 E2F1 ARHGEF39 HHLA2 CDT1 KNL1 EIF4ENIF1 SCARF1 APBA2 CCL17 PTGIR RFX1 DLGAP5 SESN2 ABTB2 SPC24 TRIP10 CDK1 PPP1R14A SEMA4C ADAMTS19 ZNF483 RNF182 PLCH2 LRRC9 KIF2C FAM241A STC2
